Gene lists read by software from the paper's tables and supplementary files (Rummagene). Names were converted to human gene symbols, whatever the organism studied; row order is not kept.

Genes (5): KPNA1, KPNA2, KPNA5, KPNA6, PHB2
Column: pone.0127707.s003.pdf-1-Unnamed_9
Caption: and nuclear (N) fractions, respectively (A, B). Full-length images of immunoblots are shown in **S3A–S3C Fig**  A, Full-length of images of all immunoblots of Fig 3A.B, Full-length of images of all immunoblots of Fig 3B. C, Fig Full-length of images of all immunoblots of Fig 3C.(PDF)  Click here for additional data file

Paper: PMC4460025
